Paper: PMC12087128
Gene lists read by software from the paper's tables and supplementary files (Rummagene). Names were converted to human gene symbols, whatever the organism studied; row order is not kept.

Column: 12967_2025_6478_MOESM2_ESM.docx-0-Unnamed_0; 12967_2025_6478_MOESM2_ESM.docx-2-PROTEIN; 12967_2025_6478_MOESM2_ESM.docx-4-Unnamed_0
Genes (11): PTEN, TP53, BRAF, GNAQ, GNA11, PIK3CA, IDH1, KRAS, NRAS, FGFR3, SF3B1

Column: 12967_2025_6478_MOESM2_ESM.docx-1-Unnamed_0
Genes (6): UBR5, ACVR2A, LARP4B, RPL22, JAK1, RNF43

Column: 12967_2025_6478_MOESM2_ESM.docx-3-PROTEIN
Genes (7): JAK1, UBR5, LARP4B, RNF43, RPL22, NFKBIE, ACVR2A

Column: 12967_2025_6478_MOESM2_ESM.docx-5-Unnamed_0
Genes (5): JAK1, ACVR2A, RNF43, UBR5, LARP4B
